Source: Rummagene, which extracts columns of genes from supplementary tables. Genes are given as human symbols even where the study used another organism, and not in the table's order.

Genes (31): ADPRHL1 AJUBA ALDH3B1 ARHGEF10 ARHGEF7 BEST3 CNOT12 CUEDC1 CYP20A1 DAXX ERGIC1 INF2 INPP5A IQCE IQSEC1 ITM2C LPP PHKG1 RSU1 RUNX3 SH3BP5 SLC38A10 SMAD3 SUN1 TGFB1 TRAPPC9 TRIO UACA UBXN11 VMP1 ZBTB38
Column: 41598_2021_89128_MOESM1_ESM.xlsx-mylassoDMR-geneSymbol
Caption: (Differentially Methylated Regions—DMR) (detailed annotation of this region can be found in Supplementary material **1**)  Supplementary Information 1

Paper: PMC8110815
